Gene lists read by software from the paper's tables and supplementary files (Rummagene). Names were converted to human gene symbols, whatever the organism studied; row order is not kept.

Genes (159): IFNAR1, H2AC4, RBCK1, CYLD, CAMK2A, HSP90AB1, TLR4, TLR3, H2AC14, IL1B, BCL2, SLC25A31, IFNAR2, TICAM2, CAMK2G, H2AC12, H2AJ, CHMP5, H2AC11, PYGL, STAT2, PYCARD, CHMP6, SHARPIN, CHMP2B, H2AC6, HMGB1, CHMP4A, CHMP7, SLC25A6, H2AC25, TRADD, H2AX, H2AC7, H2AC20, SLC25A4, PLA2G4C, IFNA1, TICAM1, FAS, TNFAIP3, CASP8, DNM1L, IFNA21, JAK2, H2AZ1, EIF2AK2, TNFRSF1A, GLUD1, JMJD7-PLA2G4B, VDAC1, VDAC3, IFNA14, TYK2, CAMK2D, PLA2G4E, RIPK1, CHMP3, FASLG, IFNA16, H2AC13, HSP90AA1, H2AZ2, IFNA13, TNF, GLUL, ALOX15, IFNGR1, MLKL, TRAF5, STAT4, STAT1, NLRP3, PLA2G4F, TRAF2, PLA2G4A, IFNA5, H2AB2, VPS4A, BAX, IL33, IFNA8, MAPK10, GLUD2, H2AC19, RNF103-CHMP3, TNFSF10, H2AC21, RNF31, RIPK3, STAT3, IL1A, TNFRSF10A, VDAC2, H2AC8, BID, H2AC15, CHMP4B, JAK1, IFNA2, IFNB1, PPIA, IFNA6, USP21, H2AC16, PYGB, IFNA7, CYBB, PYGM, PPID, TRPM7, H2AC1, STAT6, CAPN1, H2AB1, PLA2G4B, MAPK8, SMPD1, CAMK2B, IFNGR2, PGAM5, PARP1, STAT5B, CHMP4C, BIRC2, JAK3, MACROH2A2, BIRC3, H2AB3, MACROH2A1, IFNG, SPATA2, MAPK9, PLA2G4D, H2AC18, FADD, STAT5A, CHMP1A, CFLAR, SPATA2L, VPS4B, FTL, FAF1, SLC25A5, FTH1, CAPN2, IFNA10, H2AC17, TNFRSF10B, CASP1, CHMP1B, CHMP2A, AIFM1, IFNA17, ZBP1, SQSTM1, XIAP, IFNA4, IRF9
Column: pone.0279744.s002.xlsx-Sheet1-Supplementary_table_1_list_of_necroptosis-related_genes
Caption: Genes and Genomes (KEGG) database in November 2021. The 159 NRGs are shown in **S1 Table**  List of necroptosis-related genes.(XLSX)  Click here for additional data file

Paper: PMC9934426
